Source: Rummagene, which extracts columns of genes from supplementary tables. Genes are given as human symbols even where the study used another organism, and not in the table's order.

Genes (5): CPS1, NAGS, OTC, SLC25A13, SLC25A15
Column: 13613_2020_Article_797.nxml--Defective_enzyme
Caption: We found 40 adult case-reports meeting our selection criteria (Table **2**)  Adult case-reports of late onset urea cycle disordersORNT1OTCNAGSARGCITRINCPS1CIRTIN

Paper: PMC7788146
